Source: Rummagene, which extracts columns of genes from supplementary tables. Genes are given as human symbols even where the study used another organism, and not in the table's order.

Genes (41): AKT1, BRAF, CDK1, CDK5, CDK8, CHEK1, CSK, CSNK1A1, DTYMK, EGFR, EIF2AK2, EIF2AK4, FER, FRK, MAP2K1, MAP2K4, MAP3K11, MAP3K2, MAP3K6, MAP4K5, MAST4, MASTL, MET, MINK1, NADK2, NEK9, PAN3, PDPK1, PGK1, PKM, PLK1, RPS6KA1, RPS6KA3, RPS6KB1, SRC, STK11, STK3, STK38, SYK, TAOK3, WNK4
Column: 12964_2024_1783_MOESM3_ESM.xlsx-Supplementary_table_2-Unnamed_1

Genes (25): AKT1, BRAF, CDK1, CDK5, CDK8, CHEK1, CSK, EGFR, FER, FRK, MAST4, MASTL, MET, MINK1, NEK9, PAN3, PDPK1, PGK1, PLK1, SRC, STK11, STK3, STK38, TAOK3, WNK4
Column: 12964_2024_1783_MOESM3_ESM.xlsx-Supplementary_table_2-Unnamed_2

Genes (33): ANLN, ASPH, ATXN3, C17orf75, CCNA2, FADS1, GTF3C5, KIFBP, LMNB1, MASTL, NDC1, NEDD4, NEK7, NOLC1, NSUN2, NUF2, PGP, PPAT, PPIL1, PPP2R1B, RAP2C, RRM2, SEPTIN8, SERPINB9, STRN, TACC3, TK1, TNRC6B, TTK, USP34, YRDC, ZC3HAV1L, ZWILCH
Column: 12964_2024_1783_MOESM6_ESM.xlsx-Annotation_Down-regulated-Gene_Symbol

Genes (18): AGFG1, ARMC9, ARVCF, BCAS3, BCKDHA, CCS, CD151, FAH, HMGCL, L2HGDH, PPP1R7, RETREG3, RXRB, SCLY, SH3GL1, TBC1D25, TXNRD2, VAMP8
Column: 12964_2024_1783_MOESM6_ESM.xlsx-Annotation_up-regulated-Gene_Symbol

Paper: PMC11323684
